Paper: PMC5028974
Gene lists read by software from the paper's tables and supplementary files (Rummagene). Names were converted to human gene symbols, whatever the organism studied; row order is not kept.

Column: 13287_2016_391_MOESM1_ESM.docx-0-Genes
Genes (19): BCL2L1 COL1A1 COL1A2 DKK1 ETNK1 FGF1 FGF11 FGF2 FGFR1 GAPDH IL6 ITGA7 LAMA1 NKTR PDGFA PTEN SLC2A1 TLR4 VCAM1
